Paper: PMC13612558
Gene lists read by software from the paper's tables and supplementary files (Rummagene). Names were converted to human gene symbols, whatever the organism studied; row order is not kept.

Column: 41467_2026_77102_MOESM3_ESM.xlsx-SuppData9-Supplementary_Data_9_Bonferroni-significant_p_2_61x10-6_genes_associated_with_retinal_age_gap_in_the_combined_sample
Genes (74): ACP1, ACTG1, ALKAL2, ARL16, ARL8A, ARMS2, B4GALT5, BCO2, BMP8A, CAPRIN2, CCDC137, CCDC25, CDKN1C, CILP2, CNTN2, CPOX, DEFB119, DEFB121, DEFB123, DEFB124, EGLN3, ESCO2, FAAP100, FAM110C, FSCN2, GATAD2A, GJA3, GJB2, GLYR1, GPR37L1, HAPLN4, HEYL, HGS, HORMAD2, HTRA1, IDO1, IPO8, LGR6, MACF1, MGARP, NAA15, NCKAP1, NDUFA13, NDUFC1, NPLOC4, OCA2, OXLD1, PABPC4, PBK, PDE6G, PLEKHA1, PPL, PTPN7, QKI, RAB33B, RBBP5, REM1, ROGDI, SCARA5, SEC14L5, SEPTIN12, SETD7, SH3YL1, SMIM22, ST3GAL6, SUGP1, TM6SF2, TMEM81, TSSK6, UBN1, YJEFN3, ZMYM2, ZNF688, ZNF764

Column: 41467_2026_77102_MOESM3_ESM.xlsx-SuppData10-Supplementary_Data_10_Bonferroni-significant_p_2_51x10-6_genes_associated_with_retinal_age_gap_in_the_female_sample
Genes (18): ACP1, ACTG1, ACTN4, ALKAL2, ARL16, CAPN12, CCDC137, CCDC25, ESCO2, FAAP100, FAM110C, FSCN2, GJA3, HGS, NPLOC4, OXLD1, PDE6G, SH3YL1

Column: 41467_2026_77102_MOESM3_ESM.xlsx-SuppData11-Supplementary_Data_11_Bonferroni-significant_p_2_51x10-6_genes_associated_with_retinal_age_gap_in_the_male_sample
Genes (16): ACP1, ALKAL2, BMP8A, FAM110C, GJA3, GLYR1, MGARP, NAA15, NDUFC1, PPL, RAB33B, ROGDI, SH3YL1, SMIM22, UBN1, ZMYM2

Column: 41467_2026_77102_MOESM6_ESM.xlsx-Figure4-Gene
Genes (76): ACP1, ACTG1, ACTN4, ALKAL2, ARL16, ARL8A, ARMS2, B4GALT5, BCO2, BMP8A, CAPN12, CAPRIN2, CCDC137, CCDC25, CDKN1C, CILP2, CNTN2, CPOX, DEFB119, DEFB121, DEFB123, DEFB124, EGLN3, ESCO2, FAAP100, FAM110C, FSCN2, GATAD2A, GJA3, GJB2, GLYR1, GPR37L1, HAPLN4, HEYL, HGS, HORMAD2, HTRA1, IDO1, IPO8, LGR6, MACF1, MGARP, NAA15, NCKAP1, NDUFA13, NDUFC1, NPLOC4, OCA2, OXLD1, PABPC4, PBK, PDE6G, PLEKHA1, PPL, PTPN7, QKI, RAB33B, RBBP5, REM1, ROGDI, SCARA5, SEC14L5, SEPTIN12, SETD7, SH3YL1, SMIM22, ST3GAL6, SUGP1, TM6SF2, TMEM81, TSSK6, UBN1, YJEFN3, ZMYM2, ZNF688, ZNF764

Column: 41467_2026_77102_MOESM6_ESM.xlsx-SuppFigure9b-Gene
Genes (70): ACP1, ACTG1, ALKAL2, ARL16, ARL8A, ARMS2, B4GALT5, BCO2, CAPRIN2, CCDC137, CCDC25, CDKN1C, CILP2, CNTN2, CPOX, DEFB119, DEFB121, DEFB123, DEFB124, EGLN3, ESCO2, FAAP100, FAM110C, FSCN2, GATAD2A, GJA3, GJB2, GLYR1, GPR37L1, HAPLN4, HGS, HORMAD2, HTRA1, IDO1, IPO8, LGR6, MGARP, NAA15, NCKAP1, NDUFA13, NDUFC1, NPLOC4, OCA2, OXLD1, PBK, PDE6G, PLEKHA1, PPL, PTPN7, QKI, RAB33B, RBBP5, REM1, ROGDI, SCARA5, SEC14L5, SEPTIN12, SETD7, SH3YL1, SMIM22, ST3GAL6, SUGP1, TM6SF2, TMEM81, TSSK6, UBN1, YJEFN3, ZMYM2, ZNF688, ZNF764
